Paper: PMC6510750 (part 1 of 3)
Gene lists read by software from the paper's tables and supplementary files (Rummagene). Names were converted to human gene symbols, whatever the organism studied; row order is not kept.

Column: 41598_2019_43699_MOESM3_ESM.xlsx-PSC-Ctrl-SYMBOL
Caption: genes detected for comparisons of CD and UC with controls were similar (Supplementary Table **S2**)  Table S2
Genes (2492): AAGAB AAK1 AAMDC AASDHPPT AATF ABCA1 ABCA7 ABCC5 ABCG1 ABHD14B ABHD17B ABHD18 ABI3 ABR ABRACL ABTB1 ACAA1 ACAA2 ACAD10 ACAD8 ACADVL ACAP1 ACAP2 ACAT1 ACCS ACD ACER2 ACER3 ACOT13 ACOT4 ACOX1 ACP3 ACSS1 ACSS2 ACTB ACTG1 ACTN1 ACTR2 ACTR3 ACTR6 ADA2 ADAM19 ADAM8 ADAMTS4 ADAP1 ADAR ADCY4 ADD3 ADGRE1 ADGRE2 ADGRE3 ADGRG3 ADI1 ADIPOR2 ADORA2A ADORA3 ADPGK ADRB2 AFAP1L2 AFF1 AFTPH AGO1 AGO4 AGTPBP1 AHCTF1 AHCYL1 AHSA1 AK2 AKAP1 AKAP10 AKAP13 AKAP17A AKIRIN1 AKNA AKR7A2 AKR7A3 AKT1 ALAS2 ALDH3B1 ALG13 ALG5 ALKBH7 ALPK1 ALPL ALYREF AMT AMY1A ANAPC10 ANAPC11 ANAPC16 ANAPC5 ANGEL1 ANGPT1 ANKHD1 ANKHD1-EIF4EBP3 ANKLE2 ANKRD11 ANKRD12 ANKRD13A ANKRD23 ANKS1A ANKZF1 ANP32A ANPEP ANTXR2 ANXA11 ANXA4 ANXA6 AP1G1 AP2A2 AP3B1 AP3D1 AP3M1 AP4E1 AP5Z1 APBA3 APBB1IP APBB3 APLP2 APOBEC3H APOBR APP APPL1 APPL2 AQP12B AQP9 AQR ARAP1 ARAP3 ARF6 ARFGAP1 ARFGEF1 ARHGAP1 ARHGAP19 ARHGAP25 ARHGAP26 ARHGAP27 ARHGAP30 ARHGAP4 ARHGAP45 ARHGAP9 ARHGEF1 ARHGEF18 ARHGEF2 ARHGEF6 ARHGEF7 ARID3A ARID3B ARID4B ARL2 ARMC7 ARMCX6 ARMH3 ARPC2 ARPC5L ARPP19 ARRDC2 ARRDC5 ARSB ARSG ASAP1 ASB6 ASH2L ASPRV1 ATF1 ATG14 ATG16L2 ATG2A ATG7 ATMIN ATOH7 ATOX1 ATP2A2 ATP2C1 ATP5F1C ATP5F1D ATP5IF1 ATP5MC1 ATP5MC2 ATP5ME ATP5MF ATP5MG ATP5MJ ATP5PD ATP5PF ATP5PO ATP6V0A1 ATP6V1A ATP6V1B2 ATP6V1C1 ATP6V1G1 ATPAF1 ATRN ATXN2 AURKAIP1 AUTS2 AVEN AVP AXIN1 B3GALT4 B3GNT8 B4GALNT4 BAGE3 BAGE5 BANF1 BAP1 BASP1 BATF BAZ1A BAZ2B BBLN BCKDK BCL3 BCL6 BCL7C BCORL1 BEST1 BEX2 BEX5 BICRA BIN3 BKGD BLOC1S1 BLOC1S4 BLTP3B BMAL1 BOLA2 BOLA3 BPTF BRD10 BRD3 BRD8 BRF1 BRICD5 BRK1 BST2 BTAF1 BTBD2 BTG1 BTG2 BTG3 BTK BUD13 BUD31 BZW1 C18orf21 C19orf53 C1D C1QA C1RL C1orf52 C1orf54 C21orf91 C2orf76 C3orf62 C5AR1 C6orf120 C9orf85 CA5B CAB39 CABIN1 CACNG6 CACUL1 CACYBP CALB2 CALHM6 CALR CALU CAMK1 CAMK2G CAMKK2 CAMKMT CAMLG CANT1 CAP1 CAPN15 CAPRIN1 CAPRIN2 CAPZA1 CAPZA2 CARD14 CARS1 CASP3 CASP6 CASS4 CAST CBFA2T2 CBL CBLL1 CBR1 CBX3 CBX7 CCDC107 CCDC146 CCDC167 CCDC18 CCDC183 CCDC186 CCDC28B CCDC34 CCDC59 CCDC88B CCDC90B CCDC91 CCDC97 CCL23 CCL4L1 CCL4L2 CCL5 CCM2 CCNG1 CCNH CCNI CCNT2 CCPG1 CD160 CD164 CD19 CD300LB CD302 CD3D CD44 CD46 CD48 CD70 CD82 CD84 CD93 CD99 CDC26 CDC40 CDC42SE1 CDH23 CDK11A CDK11B CDK14 CDK5RAP3 CDK9 CEBPB CELA1 CELF2 CEMIP2 CENPC CENPN CENPQ CENPW CEP15 CEP162 CEP19 CEP350 CEP55 CEP57 CERK CERS6 CETN3 CFAP20 CFAP36 CFAP68 CHAF1B CHCHD1 CHCHD10 CHCHD2 CHCHD5 CHD1 CHD4 CHD7 CHERP CHFR CHKB CHMP4A CHORDC1 CHPF CHPF2 CHRNA5 CHST15 CHUK CIAO2B CIC CIDEB CISD1 CITED2 CKS1B CKS2 CLC CLCC1 CLCN6 CLCN7 CLEC16A CLIC3 CLK1 CLK2 CLN8 CLTC CLTCL1 CMC1 CMC2 CMIP CMSS1 CMTM6 CNGB1 CNIH4 CNNM3 CNOT3 CNOT6 CNPY2 CNST CNTRL COA3 COA4 COA6 COG3 COG7 COL18A1 COLGALT1 COMMD1 COMMD10 COMMD4 COMMD6 COP1 COPB2 COPS2 COPS5 COPS8 COQ8A COQ8B CORO1A CORO2A CORO7 COTL1 COX14 COX15 COX16 COX17 COX5A COX5B COX6A1 COX6B1 COX6C COX7A2 COX7A2L COX7B COX7C COX8A COXFA4 CPA3 CPD CPEB2 CPEB3 CPEB4 CPNE1 CPNE8 CPOX CPQ CR1 CR2 CRACR2B CRBN CREB5 CREBL2 CREBRF CRIP1 CRK CRLF3 CRTAM CRYZ CSDE1 CSF2RB CSF3R CSGALNACT2 CSK CSNK1D CSNK1G2 CSNK1G3 CSRNP1 CSRNP2 CSTB CTCF CTCFL CTDP1 CTDSP1 CTDSP2 CTNNB1 CTNS CTSA CTSK CTSW CUL9 CUTA CUX1 CWC15 CWC25 CWC27 CXCL5 CXCR1 CXCR2 CXXC1 CXorf38 CYB561A3 CYB5B CYBC1 CYFIP2 CYLD CYP27A1 CYP4F12 CYP51A1 CYRIB CYTH1 CYTH2 CYTH4 CZIB D2HGDH DAD1 DAPK1 DAPK2 DAZAP2 DBI DBNDD2 DBNL DCAF13 DCAF7 DCLK1 DCP2 DCTN6 DCTPP1 DCXR DDA1 DDT DDX23 DDX41 DDX42 DDX5 DDX52 DDX56 DECR1 DEF8 DEK DENND1C DENND3 DENND4B DENND5A DEPDC5 DEXI DGAT1 DGCR2 DGCR8 DGKA DGKD DGKQ DGLUCY DGUOK DHCR24 DHTKD1 DHX16 DHX30 DHX34 DHX38 DHX8 DHX9 DICER1 DIDO1 DIP2B DIS3L DLGAP4 DLST DMXL2 DNAAF2 DNAH1 DNAJC1 DNAJC2 DNAJC5 DNM2 DNTTIP2 DOCK11 DOCK2 DOCK8 DPEP2 DPF2 DPM1 DPM3 DPP8 DPY30 DRAM1 DSTN DTWD1 DUSP16 DUSP18 DUSP19 DUSP23 DVL3 DYNC1H1 DYNC1LI1 DYNLL1 DYNLRB1 DYNLT2B DYRK4 DYSF E2F1 EAF1 EAPP EBP ECHDC1 ECI2 ECT2 EDEM1 EDEM2 EDF1 EED EEF1AKMT1 EEF1E1 EEPD1 EFHD2 EFTUD2 EGLN1 EGLN2 EHBP1L1 EHD1 EI24 EID2B EIF1AD EIF1AX EIF2B3 EIF2S1 EIF3A EIF3K EIF3M EIF4E EIF4E2 EIF4E3 EIF4EBP3 EIF4G2 EIF4G3 EIF4H EIF5A ELAPOR1 ELF4 ELL ELMO1 ELMO2 ELOB ELOC EMC2 EMC4 EMC6 EMC8 EMG1 EML3 ENKUR ENO1 ENSA ENTPD1 ENTPD4 ENTPD6 ENY2 EOLA1 EOLA2 EP300 EPAS1 EPB41L2 EPHA10 EPHX4 EPN2 EPS15 EPS15L1 ERAP2 ERBIN ERCC2 ERCC3 ERH ERO1A ERV3-1 ESD ESS2 ETFA ETFB ETNK1 ETS2 EVI2B EXOC1 EXOC3 EXOC6 EXOC7 EXOC8 EXOSC1 EXOSC2 EXOSC3 EXOSC8 EXOSC9 EXT1 EXTL3 F11R F5 FAAP100 FAAP20 FABP5 FADS1 FAHD2A FAIM FAM110A FAM120B FAM133B FAM156A FAM156B FAM162A FAM168B FAM193B FAM209B FAM217B FAM53C FAM76A FAN1 FANCI FAR1 FASTKD4 FBL FBRS FBXL13 FBXL5 FBXO30 FBXO38 FBXW11 FCAR FCGR2A FCGR3B FCGRT FCHO1 FCRL2 FCRL5 FERMT3 FES FFAR2 FGD3 FGFBP2 FGFR1OP2 FGR FH FHIP1B FHIP2A FHIT FHL3 FHOD1 FIG4 FKBP2 FKBP3 FKRP FLI1 FLII FLNB FLOT1 FLOT2 FMNL1 FNBP1 FNBP4 FNDC3B FNIP1 FNTB FOCAD FOS FOXD2 FOXN3 FOXO3 FOXP1 FRAT1 FRAT2 FRG1 FRZB FSD2 FTSJ3 FUNDC1 FUT6 FXR1 FYTTD1 FZD6 G3BP1 GAA GAB2 GADD45GIP1 GAGE2B GAK GALC GALK2 GALNT4 GAPT GAR1 GATA2 GBA1 GBP2 GBP3 GCA GCHFR GDPD3 GEMIN6 GET1 GET3 GFI1B GGA1 GGACT GIMAP1 GIMAP2 GINS2 GINS3 GIT2 GLIPR2 GLRX2 GLRX3 GLT1D1 GM2A GMCL1 GMEB1 GMEB2 GMIP GMNN GNE GNG5 GNG7 GNGT2 GNLY GNRH1 GNS GOLGA1 GOLGA2 GOLGA8A GON4L GON7 GOSR2 GPAT4 GPBP1 GPKOW GPN2 GPN3 GPR108 GPR27 GPR65 GPR68 GPSM2 GPSM3 GRAMD1A GRB2 GRK2 GRK6 GRN GSDMB GSE1 GSK3B GSKIP GSN GSTP1 GTF2A2 GTF2F2 GTF2H2 GTF2H5 GTF3C2 GTF3C6 GTPBP8 GTSF1 GYPC GZMA GZMB GZMH GZMK GZMM H4C12 H4C15 H4C3 H6PD HACD2 HAPSTR1 HAT1 HAUS1 HAUS4 HBP1 HCAR2 HCAR3 HCK HCLS1 HCN2 HCST HDC HDDC2 HDGFL3 HDHD2 HDIP1 HEATR5A HEBP2 HELB HELZ HERC1 HERC3 HERC4 HERPUD1 HEXB HGS HIBADH HIGD2A HIKESHI HINT1 HINT2 HIP1 HIRIP3 HIVEP1 HK2 HK3 HLA-B HLA-DRB3 HLA-E HLA-G HLX HMGCR HMGN3 HNMT HNRNPA2B1 HNRNPC HNRNPH1 HNRNPH2 HNRNPK HNRNPL HNRNPLL HNRNPUL2 HOXB6 HOXC4 HPCAL1 HPF1 HPGD HPRT1 HPS3 HPS4 HS1BP3 HSD17B10 HSD17B4 HSDL1 HSH2D HSPA13 HSPA6 HSPB1 HSPE1 HYCC2 IBTK ICAM3 ID2 IER3 IER3IP1 IFI27L2 IFNAR1 IFNG IFNGR2 IFRD1 IFT20 IFT25 IFT74 IFT88 IFTAP IGF2R IKBKB IKBKE IKBKG IL13RA1 IL16 IL17RA IL25 IL2RG IL32 IL4R IL6R IMPDH1 INF2 INO80 INO80C INO80D INPP4B INPP5B INPP5D INPPL1 INTS11 INTS3 INTS4 IP6K1 IQGAP1 IQSEC1 IRAG1 IRAG2 IRAK1 IRAK2 IRAK4 IREB2 IRF1 ISG20L2 ISOC2 ITGAM ITGAX ITGB1BP1 ITGB2 ITM2B ITPKB ITPR2 ITPRID2 ITPRIP IWS1 JAK1 JAML JMJD1C JUP KAT6A KATNB1 KATNIP KBTBD11 KBTBD2 KCMF1 KCNG2 KCNH6 KCNIP3 KCNK6 KCTD12 KCTD20 KCTD3 KDM2A KDM3B KDM5B KDM7A KHNYN KHSRP KIAA0232 KIAA0513 KIAA1143 KIAA2013 KIDINS220 KIF16B KIF21A KIF21B KIFC3 KIR2DL5A KLC1 KLF13 KLF2 KLF6 KLHL12 KLHL18 KLHL21 KLHL5 KLHL6 KLRC3 KLRD1 KLRF1 KLRG1 KMO KMT2A KMT2C KNTC1 KPNA2 KRIT1 KRTAP10-3 KRTCAP2 KYAT3 LAGE3 LAIR2 LAMA5 LAMP1 LAMP2 LAMTOR2 LAPTM4A LAPTM5 LARP4 LARP4B LASP1 LAT2 LATS2 LBR LCP1 LDLR LGALS1 LILRA2 LIMK2 LIN37 LINS1 LIPT1 LITAF LMBRD1 LMO4 LMOD3 LNPK LONP1 LONP2 LONRF1 LPAR2 LPCAT3 LPCAT4 LPGAT1 LRCH4 LRP10 LRP3 LRRC14 LRRC8D LRRFIP1 LRRFIP2 LRSAM1 LRWD1 LSM1 LSM2 LSM3 LSM5 LSM6 LSM7 LTN1 LYAR LYN LYPLAL1 LYRM2 LYSET LYST LZTR1 MACF1 MACROH2A1 MADD MAEA MAFF MAGOH MALSU1 MAN2B1 MAN2C1 MANBA MANF MAP2K4 MAP3K11 MAP3K3 MAP3K5 MAP3K7CL MAP4K2 MAP4K4 MAP7D1 MAPK8IP3 MAPKAPK3 MAPKAPK5 MARCHF7 MARK2 MARK3 MAST3 MAST4 MAU2 MBD6 MBNL3 MBOAT7 MBP MCEE MCHR2 MCL1 MCM5 MCOLN2 MCTP2 MCTS1 MDH1 MDH2 MDN1 ME2 MEA1 MED1 MED11 MED12 MED21 MED23 MED24 MEF2C MEFV MEGF6 METTL17 METTL21A METTL23 METTL26 METTL2A METTL4 METTL5 METTL6 MEX3C MGAT1 MGAT2 MGRN1 MGST3 MIA3 MICAL1 MICOS13 MIDEAS MIEN1 MIF MIF4GD MIGA2 MINPP1 MIS12 MIS18BP1 MITD1 MIX23 MKLN1 MKNK1 MKNK2 MLX MMD MME MMP25 MMS19 MMUT MNAT1 MNDA MNT MOB3A MOCS2 MON1B MON2 MORF4L1 MOSPD2 MPC1 MPHOSPH6 MPHOSPH8 MPPE1 MRPL1 MRPL10 MRPL13 MRPL15 MRPL16 MRPL17 MRPL18 MRPL19 MRPL2 MRPL20 MRPL21 MRPL22 MRPL23 MRPL24 MRPL27 MRPL32 MRPL33 MRPL34 MRPL35 MRPL36 MRPL39 MRPL40 MRPL42 MRPL47 MRPL48 MRPL50 MRPL51 MRPL53 MRPL54 MRPS11 MRPS12 MRPS17 MRPS18B MRPS18C MRPS21 MRPS22 MRPS23 MRPS24 MRPS28 MRPS33 MRPS6 MRPS7 MS4A2 MSANTD2 MSH3 MSL1 MSL3 MSMO1 MSRB1 MSTO1 MT1A MT1E MT1F MT1G MT1H MT1X MTA2 MTAP MTCH1 MTCP1 MTF1 MTF2 MTIF3 MTM1 MTMR10 MTMR3 MTMR4 MTOR MTRES1 MTREX MTRFR MTX2 MVP MX2 MXD1 MYADM MYBL1 MYBPC3 MYD88 MYH9 MYL6B MYLIP MYO1F MYO3B MYO9B MZF1 MZT2A N4BP1 NAA38 NAA60 NADK NADSYN1 NAGPA NANOS1 NAPEPLD NARF NAT1 NAXE NBEAL2 NBN NBPF10 NBPF14 NBPF20 NCAPD2 NCF2 NCF4 NCLN NCOA1 NCOR1 NCR3LG1 NCSTN NDEL1 NDST1 NDUFA1 NDUFA11 NDUFA12 NDUFA13 NDUFA2 NDUFA3 NDUFA5 NDUFA6 NDUFA7 NDUFA8 NDUFAB1 NDUFAF2 NDUFAF4 NDUFAF8 NDUFB10 NDUFB11 NDUFB2 NDUFB3 NDUFB5 NDUFB6 NDUFB7 NDUFB8 NDUFB9 NDUFC1 NDUFS4 NDUFS5 NDUFS8 NDUFV2 NEBL NECAP1 NELFB NEMF NENF NFAT5 NFATC3 NFE2L1 NFE2L3 NFKB1 NFKBIZ NFRKB NFX1 NGDN NHS NIBAN1 NICN1 NICOL1 NIFK NIN NIPBL NISCH NKAP NKG7 NKTR NLK NLRC5 NLRP1 NLRP12 NLRP3 NLRX1 NME1 NMT1 NOL7 NOMO1 NOP16 NOP58 NOTCH1 NPAT NPEPL1 NPLOC4 NR1H2 NR2C2 NRDC NRDE2 NRIP1 NRROS NSFL1C NSUN5 NUAK2 NUCKS1 NUDCD2 NUDCD3 NUDT15 NUDT7 NUMA1 NUMB NUP153 NUP43 NUP50 NUP54 NXF1 NXT2 OARD1 OCIAD2 ODAD3 ODF2L OGA OGFOD1 OGFOD3 OGFR OLIG1 OLIG2 OPRL1 OR2AG1 OR2T11 ORAI2 OS9 OSBPL2 OSGIN2 OSTC OSTM1 OTUD4 OVGP1 OXER1 P2RX1 P3H1 P4HB P4HTM PABPC3 PACSIN2 PADI2 PADI4 PAF1 PAFAH1B1 PAK1 PAK2 PANX2 PAPSS1 PATE2 PATJ PATL1 PAXIP1 PBDC1 PCBD1 PCDHGB6 PCIF1 PCLAF PCNA PCNX1 PCNX4 PCSK7 PDCD5 PDCL3 PDE3B PDE4B PDE7A PDHA1 PDXK PEA15 PEBP1 PECAM1 PEDS1-UBE2V1 PELI1 PELI2 PER2 PER3 PERP PFKFB4 PFKL PGAM1 PGAP6 PGD PGGHG PGM2 PGRMC2 PHAX PHC2 PHF12 PHF2 PHF20 PHF20L1 PHF21A PHF3 PHKA2 PHKB PHLDB2 PHPT1 PHYH PHYKPL PI3 PIANP PIAS1 PICALM PIGF PIGG PIGH PIGP PIGU PIK3AP1 PIK3CB PIK3CD PIK3R1 PIK3R5 PILRB PISD PJA2 PKD2 PKN2 PLA2G2C PLA2G4B PLAA PLAAT3 PLAAT4 PLAC8 PLAGL1 PLAGL2 PLCB2 PLCG2 PLEC PLEKHG3 PLEKHG4 PLEKHM2 PLEKHO2 PLGLB2 PLGRKT PLLP PLXNA3 PLXNC1 PM20D2 PMPCA PMS1 PMS2 PNISR PNKP PNPLA7 PNPO POFUT2 POLD3 POLDIP3 POLG POLM POLR2B POLR2G POLR2H POLR2I POLR2J2 POLR2J3 POLR2L POLR3GL POLR3K POMP POMT1 POP4 POR PPFIA1 PPIB PPIH PPIL3 PPM1B PPM1F PPM1H PPP1CA PPP1R14A PPP1R15A PPP1R15B PPP1R18 PPP1R21 PPP2CA PPP2R2A PPP2R5A PPP4R1 PPP4R3A PPP6R3 PPTC7 PRADC1 PRAM1 PRDM1 PRDX1 PREB PREX1 PRICKLE4 PRKAB2 PRKAG2 PRKAR1A PRKCB PRKCD PRKCZ PRKD2 PRKRA PRMT2IP PROK1 PRPF18 PRPF31 PRPF40A PRPF8 PRPS2 PRPSAP2 PRR32 PRRC2A PRRC2C PRRT3 PRSS23 PRSS33 PRXL2C PSAP PSD4 PSEN1 PSMA1 PSMA2 PSMA3 PSMA6 PSMB1 PSMB2 PSMB6 PSMB7 PSMC5 PSMD10 PSMD14 PSMD8 PSME2 PSME3IP1 PSMG1 PSMG4 PSTPIP1 PTAFR PTAR1 PTBP1 PTBP3 PTDSS1 PTGDS PTGER2 PTGES3 PTMA PTP4A3 PTPMT1 PTPN1 PTPN6 PTPRCAP PTPRE PTRH1 PTRH2 PTRHD1 PTS PTTG1IP PUM1 PUM2 PURG PUS3 PWWP2B PYM1 QKI QRFPR QSOX1 QSOX2 QTGAL R3HDM4 RAB11FIP1 RAB11FIP4 RAB12 RAB24 RAB31 RAB33A RAB39B RAB3D RAB40C RAB43 RAB5B RAB7A RAB9A RABGAP1 RABGAP1L RABGEF1 RABL2A RAC1 RAC2 RACK1 RAD51C RAD9A RAF1 RALB RALGAPB RALGPS2 RAMAC RANBP1 RANBP3 RANBP9 RANGRF RAP1B RAPGEF1 RAPGEF6 RARA RASA2 RASA3 RASGRP1 RASGRP2 RASGRP4 RASSF2 RASSF5 RAVER1 RBCK1 RBIS RBL2 RBM12 RBM23 RBM3 RBM33 RBM34 RBM39 RBM5 RBM7 RBX1 RC3H2 RCSD1 RDH13 RDH14 RELCH REM2 RENBP RER1 RERE RESF1 RETSAT REXO1 RFK RFWD3 RFX1 RFX3 RGL1 RGL2 RGS1 RGS14 RGS18 RHBDD2 RHEB RHOC RHOG RHOQ RHOT2 RIC8A RIDA RIN3 RIPK1 RLN2 RNASEH2A RNASEH2B RNASEK RNASEL RNASET2 RNF121 RNF122 RNF130 RNF166 RNF181 RNF182 RNF19A RNF19B RNF24 RNF4 RNF44 RNF7 ROMO1 RP2 RPA3 RPF1 RPF2 RPGRIP1 RPL12 RPL14 RPL17 RPL21 RPL23 RPL23A RPL24 RPL26 RPL26L1 RPL27 RPL30 RPL31 RPL32 RPL35 RPL35A RPL36 RPL36A RPL36AL RPL37A RPL38 RPL39L RPL41 RPL7 RPL9 RPLP1 RPN1 RPN2 RPP21 RPP40 RPS13 RPS15 RPS15A RPS19 RPS20 RPS21 RPS25 RPS27 RPS27L RPS28 RPS29 RPS4X RPS6KA1 RPS6KA2 RPS7 RPUSD1 RRBP1 RRN3 RRP12 RTCA RTF2 RTN3 RTRAF RUBCNL RXRA RYBP S100A10 S100A6 S1PR4 SACS SAFB SAFB2 SAP30 SAP30L SAR1A SARAF SARNP SASS6 SAT2 SATB1 SAV1 SAXO6 SBDS SBF2 SBK1 SCAF4 SCAP SCAPER SCLT1 SCNN1D SCO1 SCPEP1 SDCBP SDHD SEC11C SEC16A SEC23B SEC24C SEC61B SEC61G SEC63 SECISBP2 SELENOO SELENOS SELENOW SELL SEMA3E SEMA4A SEMA4B SEMA4D SENP6 SEPTIN11 SEPTIN7 SEPTIN9 SERBP1 SERF1B SETD2 SETDB1 SETX SF3A1 SF3B1 SF3B2 SF3B5 SF3B6 SFT2D2 SFXN5 SGK1 SGK3 SGPL1 SGSM2 SH2B2 SH2B3 SH2D1A SH2D3C SH3BP2 SH3BP5L SH3RF3 SHC1 SHKBP1 SHOC2 SHROOM4 SIGLEC8 SIM2 SIN3B SIPA1 SIRPA SIRT4 SIRT7 SKA2 SKAP1 SKAP2 SKI SKIC2 SKP1 SLA SLAIN1 SLAMF8 SLBP SLC11A1 SLC12A6 SLC12A9 SLC15A3 SLC16A3 SLC19A1 SLC22A15 SLC23A2 SLC25A15 SLC25A37 SLC25A39 SLC25A4 SLC27A1 SLC27A5 SLC29A1 SLC2A3 SLC30A4 SLC31A1 SLC36A1 SLC37A1 SLC38A10 SLC39A1 SLC39A6 SLC40A1 SLC43A2 SLC43A3 SLC44A2 SLC45A3 SLC45A4 SLC46A3 SLC52A2 SLC5A6 SLC67A1 SLC6A6 SLC71A2 SLC7A6 SLC7A7 SLC8B1 SLC9A1 SLC9A8 SLC9D1 SLCO3A1 SLCO4C1 SLIRP SLMAP SLTM SMAGP SMAP2 SMARCC2 SMARCD2 SMC1A SMC3 SMCHD1 SMG5 SMIM11 SMN1 SMNDC1 SNAP23 SNAPC4 SNAPIN SNF8 SNRK SNRNP27 SNRNP70 SNRPA1 SNRPB2 SNRPC SNRPD2 SNRPE SNRPF SNRPG SNTA1 SNURF SNX13 SNX27 SNX6 SOD1 SORL1 SOS2 SP4 SPAG9 SPATA13 SPATA2 SPC25 SPCS1 SPCS2 SPCS3 SPEN SPG11 SPG7 SPI1 SPIDR SPIN4 SPTBN1 SPTBN4 SREBF1 SRP19 SRSF11 SRSF4 SRSF5 SS18 SSB SSBP1 SSH2 SSH3 SSR4 ST3GAL1 ST3GAL6 ST6GAL1 ST8SIA4 STAG1 STAG2 STAMBP STARD3 STAT3 STAT5A STAT5B STAT6 STEAP4 STIM2 STK10 STK11IP STK24 STK35 STK38 STK38L STK4 STK40 STMN1 STRN4 STT3B STX10 STX3 STX6 STX8 STXBP2 STXBP3 STXBP5 SUB1 SUCLG2 SUCO SUMO1 SUN1 SUPT20H SUPT3H SUPT5H SUSD6 SVIL SYK SYT11 SYTL1 SYTL3 TACC1 TACC3 TADA2B TAF1 TAF10 TAF1A TAF1B TAF1C TAF1D TAF4B TAF5L TAF7 TAF9 TAFA1 TAGAP TAGLN TALDO1 TANC2 TAOK1 TAP2 TARDBP TATDN1 TATDN2 TBC1D10C TBC1D14 TBC1D15 TBC1D2 TBC1D20 TBC1D22A TBC1D2B TBC1D3B TBC1D3C TBC1D4 TBC1D5 TBCA TBCC TBCD TBX21 TBXAS1 TCEAL8 TCF4 TCFL5 TCIRG1 TCP1 TDP1 TECPR1 TECPR2 TENT2 TEPSIN TESK2 TEX101 TFIP11 TGFA TGFBI TGFBR2 TGOLN2 THADA THOC5 THYN1 TIMM10 TIMM17B TIMM23 TIMM8A TIMM8B TIMM9 TIMP2 TINF2 TIPRL TJP2 TKT TLE3 TLE4 TLK2 TLN1 TLNRD1 TLR10 TLR4 TLR6 TLR8 TM2D1 TM2D3 TM9SF1 TMA7 TMBIM6 TMC6 TMCC3 TMCO1 TMED4 TMED5 TMEM106C TMEM120A TMEM121B TMEM126A TMEM126B TMEM131 TMEM131L TMEM147 TMEM14A TMEM14B TMEM154 TMEM160 TMEM167B TMEM17 TMEM175 TMEM184B TMEM185A TMEM208 TMEM234 TMEM237 TMEM256 TMEM258 TMEM259 TMEM260 TMEM263 TMEM43 TMEM59L TMEM63A TMEM69 TMEM71 TMEM87A TMEM97 TMSB10 TMT1A TNFRSF10A TNFRSF10C TNFRSF1A TNFRSF1B TNFRSF8 TNPO3 TNRC6A TNS3 TOGARAM1 TOLLIP TOM1 TOMM5 TOMM6 TOMM7 TOP2B TOP3A TOP3B TOPORS TOR1AIP1 TP53BP1 TP53I11 TP53INP1 TPMT TPR TPRKB TRA2A TRA2B TRABD TRAF3IP2 TRAFD1 TRAK1 TRANK1 TRAP1 TRAPPC12 TRAPPC14 TRAPPC2L TRAPPC4 TRAPPC9 TREML2 TRERF1 TRIAP1 TRIB1 TRIB2 TRIM11 TRIM13 TRIM2 TRIM24 TRIM25 TRIM26 TRIM33 TRIM38 TRIM51 TRIM65 TRIM8 TRMT10C TRMT112 TRMT6 TRPC4AP TRPM6 TSC22D1 TSC22D2 TSLIG1 TSLIG3A TSN TSPAN2 TSR3 TSTD1 TTC13 TTC14 TTC17 TTC31 TTLL12 TTLL3 TTLL4 TUBA1A TUBGCP4 TUBGCP6 TUG1 TUT1 TUT4 TUT7 TWSG1 TXNDC12 TXNDC17 TXNDC9 TXNL1 TXNRD1 TYK2 U2AF2 U2SURP UAP1 UAP1L1 UBA1 UBA6 UBASH3B UBE2D4 UBE2E1 UBE2N UBE2V2 UBE2W UBE4B UBIAD1 UBL5 UBLCP1 UBN1 UBN2 UBQLN1 UBR2 UBR3 UBR4 UBXN2B UBXN4 UBXN8 UCHL3 UFC1 UGGT1 ULK1 UNKL UPF1 UQCC2 UQCC3 UQCRB UQCRC2 UQCRH UQCRHL UQCRQ URM1 USF1 USF2 USP22 USP3 USP32 USP34 USP8 UTP11 UTP18 UTP3 UTRN UVRAG UVSSA UXT VAMP1 VAMP4 VAMP5 VAMP8 VARS1 VASH1 VAV1 VCAN VEZF1 VIPR1 VIRMA VOPP1 VPS13B VPS26C VPS29 VPS37A VPS37B VPS37C VPS39 VPS41 VPS4B VPS50 VPS8 VRK2 VSIG1 VSIR VWA8 WAPL WAS WASHC1 WASHC3 WASHC4 WBP1L WBP2 WDFY2 WDFY4 WDR1 WDR19 WDR37 WDR45B WDR47 WDR54 WDR59 WDR73 WDR82 WDR83OS WRAP73 WRNIP1 WSB1 WSB2 XKR8 XPC XPNPEP3 XPO5 XPO6 XRN2 XTBD1 YAE1 YBX3 YDJC YEATS2 YEATS4 YES1 YIF1A YJU2B YPEL5 YTHDC1 YTHDF1 YTHDF3 YWHAG YWHAZ ZBED1 ZBTB17 ZBTB2 ZBTB20 ZBTB34 ZBTB40 ZBTB43 ZBTB48 ZC3H15 ZC3H3 ZC3H7A ZC3H8 ZCCHC8 ZDHHC17 ZDHHC18 ZDHHC6 ZDHHC7 ZFAND2A ZFAND5 ZFC3H1 ZFHX3 ZFP30 ZFYVE27 ZMAT3 ZMIZ1 ZMYM6 ZNF106 ZNF143 ZNF148 ZNF18 ZNF181 ZNF182 ZNF2 ZNF217 ZNF224 ZNF226 ZNF266 ZNF274 ZNF276 ZNF280D ZNF282 ZNF324 ZNF329 ZNF333 ZNF33B ZNF341 ZNF350 ZNF394 ZNF407 ZNF420 ZNF428 ZNF438 ZNF443 ZNF446 ZNF467 ZNF493 ZNF511 ZNF518A ZNF549 ZNF585A ZNF586 ZNF641 ZNF658 ZNF684 ZNF692 ZNF700 ZNF708 ZNF746 ZNF763 ZNF776 ZNF785 ZNF791 ZNF839 ZNFX1 ZNG1E ZNHIT3 ZNRF2 ZSCAN32 ZSCAN9 ZSWIM1 ZSWIM8
